Paper: PMC6688526
Gene lists read by software from the paper's tables and supplementary files (Rummagene). Names were converted to human gene symbols, whatever the organism studied; row order is not kept.

Column: fcvm-06-00089.nxml--Isoform
Caption: tobacco smoke, transition and heavy metals, industrial solvents, pesticides, high temperature (31) (Figure 1). **Table 1**  Isoforms of NOXNOX1NOX2NOX3NOX4NOX5DOUX1DOUX2
Genes (5): NOX3, NOX4, CYBB, NOX5, NOX1
